Paper: PMC9547450
Source: Rummagene, which extracts columns of genes from supplementary tables. Genes are given as human symbols even where the study used another organism, and not in the table's order.

Column: 40164_2022_324_MOESM2_ESM.xlsx-Results-Unnamed_2
Caption: PKA activity, we conducted two different computerized docking simulations. Daphnetin, a known PKA inhibitor [**2**]  Additional file 2: Table S4. The kinase inhibition profile of MHY4571
Genes (230): ABL2, AXL, BLK, BMPR1A, BMX, BRSK1, BRSK2, BTK, BUB1B, CAMK1D, CAMK2A, CAMK2B, CAMK2D, CAMK2G, CAMK4, CAMKK1, CAMKK2, CDC42BPA, CDC42BPB, CHEK1, CHEK2, CHUK, CLK1, CLK2, CLK3, CLK4, CSK, DAPK1, DAPK2, DAPK3, DCLK2, DMPK, DSTYK, DYRK1A, DYRK1B, DYRK2, DYRK3, DYRK4, EEF2K, EIF2AK1, EIF2AK2, EIF2AK3, EPHA1, EPHA2, EPHA3, EPHA4, EPHA5, EPHA6, EPHA7, EPHA8, EPHB1, EPHB2, EPHB3, EPHB4, ERBB2, ERBB4, FER, FES, FGR, FRK, GRK2, GRK3, GRK4, GRK5, GRK6, GRK7, HASPIN, HCK, HIPK1, HIPK2, HIPK3, HIPK4, IKBKB, IKBKE, IRAK1, ITK, JAK2, JAK3, LCK, LIMK1, LIMK2, LTK, LYN, MAP2K2, MAP2K4, MAP2K5, MAP2K7, MAP3K1, MAP3K10, MAP3K11, MAP3K2, MAP3K20, MAP3K21, MAP3K3, MAP3K5, MAP3K9, MAP4K2, MAP4K4, MAP4K5, MAPK1, MAPK10, MAPK15, MAPK3, MAPK7, MAPK8, MAPK9, MAPKAPK2, MAPKAPK3, MAPKAPK5, MARK1, MARK2, MARK3, MARK4, MATK, MELK, MERTK, MINK1, MKNK1, MKNK2, MST1, MST1R, MUSK, MYLK, MYLK2, MYLK3, NEK1, NEK11, NEK2, NEK3, NEK4, NEK6, NEK7, NEK9, NLK, NUAK1, NUAK2, PAK1, PAK2, PAK3, PAK4, PAK5, PAK6, PASK, PBK, PDGFRB, PDK1, PHKG1, PHKG2, PI4K2A, PI4K2B, PI4KB, PIK3C2A, PIK3C2B, PIK3C2G, PIK3C3, PIK3CG, PIM1, PIM2, PIM3, PIP5K1A, PIP5K1C, PKMYT1, PKN2, PKN3, PLK1, PLK2, PLK3, PLK4, PRKCA, PRKCG, PRKD2, PRKG1, PRKG2, PRKX, PTK2B, PTK6, RIPK2, ROCK1, ROCK2, ROS1, RPS6KA1, RPS6KA2, RPS6KA3, RPS6KA4, RPS6KA5, RPS6KA6, RPS6KB1, RPS6KB2, SGK1, SGK2, SGK3, SIK1, SIK2, SIK3, SLK, SRMS, SRPK1, SRPK2, SRPK3, STK16, STK17A, STK24, STK25, STK26, STK3, STK33, STK39, TAOK2, TAOK3, TBK1, TEC, TLK1, TLK2, TNK1, TNK2, TSSK1B, TSSK2, TTBK1, TTBK2, TTK, TXK, TYK2, TYRO3, VRK1, VRK2, WEE1, WNK1, WNK2, WNK3, ZAP70

Column: 40164_2022_324_MOESM2_ESM.xlsx-Assay_conditions_PK-Unnamed_2
Caption: PKA activity, we conducted two different computerized docking simulations. Daphnetin, a known PKA inhibitor [**2**]  Additional file 2: Table S4. The kinase inhibition profile of MHY4571
Genes (218): ABL2, AXL, BLK, BMPR1A, BMX, BRSK1, BRSK2, BTK, BUB1B, CAMK1D, CAMK2A, CAMK2B, CAMK2D, CAMK2G, CAMK4, CAMKK1, CAMKK2, CDC42BPA, CDC42BPB, CHEK1, CHEK2, CHUK, CLK1, CLK2, CLK3, CLK4, CSK, DAPK1, DAPK2, DAPK3, DCLK2, DMPK, DSTYK, DYRK1A, DYRK1B, DYRK2, DYRK3, DYRK4, EEF2K, EIF2AK1, EIF2AK2, EIF2AK3, EPHA1, EPHA2, EPHA3, EPHA4, EPHA5, EPHA6, EPHA7, EPHA8, EPHB1, EPHB2, EPHB3, EPHB4, ERBB4, FER, FES, FGR, FRK, GRK2, GRK3, GRK4, GRK5, GRK6, GRK7, HASPIN, HCK, HIPK1, HIPK2, HIPK3, HIPK4, IKBKB, IKBKE, IRAK1, ITK, JAK2, JAK3, LCK, LIMK1, LIMK2, LTK, LYN, MAP2K2, MAP2K4, MAP2K5, MAP2K7, MAP3K1, MAP3K10, MAP3K11, MAP3K2, MAP3K20, MAP3K21, MAP3K3, MAP3K5, MAP3K9, MAP4K2, MAP4K4, MAP4K5, MAPK1, MAPK10, MAPK15, MAPK3, MAPK7, MAPK8, MAPK9, MAPKAPK2, MAPKAPK3, MAPKAPK5, MARK1, MARK2, MARK3, MARK4, MATK, MELK, MERTK, MINK1, MKNK1, MKNK2, MST1, MST1R, MUSK, MYLK, MYLK2, MYLK3, NEK1, NEK11, NEK2, NEK3, NEK4, NEK6, NEK7, NEK9, NLK, NUAK1, NUAK2, PAK1, PAK2, PAK3, PAK4, PAK5, PAK6, PASK, PBK, PDGFRB, PDK1, PHKG1, PHKG2, PIM1, PIM2, PIM3, PKMYT1, PKN2, PKN3, PLK1, PLK2, PLK3, PLK4, PRKCA, PRKCG, PRKD2, PRKG1, PRKG2, PRKX, PTK2B, PTK6, RIPK2, ROCK1, ROCK2, ROS1, RPS6KA1, RPS6KA2, RPS6KA3, RPS6KA4, RPS6KA5, RPS6KA6, RPS6KB1, RPS6KB2, SGK1, SGK2, SGK3, SIK1, SIK2, SIK3, SLK, SRMS, SRPK1, SRPK2, SRPK3, STK16, STK17A, STK24, STK25, STK26, STK3, STK33, STK39, TAOK2, TAOK3, TBK1, TEC, TLK1, TLK2, TNK1, TNK2, TSSK1B, TSSK2, TTBK2, TTK, TXK, TYK2, TYRO3, VRK1, VRK2, WEE1, WNK1, WNK2, WNK3, ZAP70

Column: 40164_2022_324_MOESM2_ESM.xlsx-Assay_conditions_LK-Unnamed_2
Caption: PKA activity, we conducted two different computerized docking simulations. Daphnetin, a known PKA inhibitor [**2**]  Additional file 2: Table S4. The kinase inhibition profile of MHY4571
Genes (10): PI4K2A, PI4K2B, PI4KB, PIK3C2A, PIK3C2B, PIK3C2G, PIK3C3, PIK3CG, PIP5K1A, PIP5K1C
